Gene lists read by software from the paper's tables and supplementary files (Rummagene). Names were converted to human gene symbols, whatever the organism studied; row order is not kept.

Genes (62): ABCA7 ACP7 ADRA1D AMIGO1 ANO1 ASTN2 AUH CACNA1A CACNA1C CARMIL1 CD226 CEP72 CHMP1A CLIC5 CNTN5 CSF1R CSMD1 DAB1 DAGLB DCLK1 DLGAP2 DSCAML1 DYM EFCAB6 EYS FADS2 FAM114A1 FAM151B HECTD4 HELZ2 ITIH2 KCNIP4 KYAT1 LINGO2 LIPG LPA MAD1L1 MAPT MED4 MERTK MUC4 NFATC1 NFIB NOS1AP NXN PNKD PRKAR1B RAMP1 RARRES1 RC3H2 RGR RNF10 RPS6KA2 RSRC1 SERPINE1 SMARCD1 TBC1D14 TCF4 TMEM87B TPCN2 ZBTB38 ZFYVE28
Column: 12920_2020_853_MOESM1_ESM.xlsx-TableS4-Unnamed_4
Caption: We used 2**1**  Additional file 1. Table S1. Data sets used in this study.Detection rates are the number of tandem repeats whose length is predicted from at least one DNA read. *3,312,291 loci. Table S2. Comparison of tantan and TRF annotated tandem repeatsNumber of intersections are counted using bedtools (https://bedtools.readthedocs.io/en/latest/). Each repeat unit was counted separately. Table S3. Phased repeat length and near-by SNPs.SNP genotype on the short and long alleles were shown in each dataset. Repeat copy number changes on both alleles were genotyped using tandem-genotypes. (A) ATXN3 repeat and (B, C) GLS repeat. SNP rs numbers are from dbSNP (https://www.ncbi.nlm.nih.gov/snp/). Table S4. Polymorphic tandem repeat and near-by GWAS signals.Highly polymorphic exonic triplet repeats (IQR ≥ 5) with near GWAS signals (< 100bp). GWAS signals were from a GWAS catalog [22]

Genes (32): AFF2 AR ARX ATN1 ATXN1 ATXN2 ATXN3 ATXN7 BEAN1 CACNA1A DMPK FMR1 GIPC1 GLS HOXA13 HOXD13 HTT LRP12 MARCHF6 NOTCH2NLC PABPN1 PHOX2B RAPGEF2 RUNX2 SAMD12 SOX3 STARD7 TBP TCF4 TNRC6A YEATS2 ZIC2
Column: 12920_2020_Article_853.nxml--Gene
Caption: to the reference were predicted using tandem-genotypes. We used one non-default parameter, n = **1**  Variability of triplet- and quintuplet-repeat disease locus in 21 individuals detected by long read nanopore sequencing. OMIM: Online Mendelian Inheritance in MenQ3HOXD13PHOX2BRUNX2HOXA13ZIC2PABPN1ARXSOX3NOTCH2NLCLRP12LOC642361,NUTM2B-AS1GIPC1FMR1AFF2ATXN7HTTATXN1TBPATN1ATXN2ATXN3CACNA1AARGLSTCF4DMPKSTARD7YEATS2RAPGEF2MARCHF6SAMD12TNRC6ABEAN1

Paper: PMC7791882
